Paper: PMC2933514
Source: Rummagene, which extracts columns of genes from supplementary tables. Genes are given as human symbols even where the study used another organism, and not in the table's order.

Column: v1.xml-Table_II-Gene
Genes (5): CYFIP1, GAPDH, NIPA1, NIPA2, TUBGCP5
